Source: Rummagene, which extracts columns of genes from supplementary tables. Genes are given as human symbols even where the study used another organism, and not in the table's order.

Genes (1082): TMEM40, MAB21L3, MUCL1, CLDN9, UNC5B, KRT23, ST8SIA3, COL7A1, CBARP, APOA2, CDSN, SLC45A2, SBSN, IQGAP3, CCL11, RTL4, SCG5, FCN2, SERPINA9, SPTBN2, DMBX1, PBX4, ADH1B, TMEM79, C5AR2, KRT15, OPRK1, SLC27A6, PCDH20, PCDHAC2, CYP2W1, HPCAL4, KLK7, GUCA2A, ABCC12, SAMD11, RHCG, PLPPR3, AHNAK2, OR4D10, CPA3, TMEM100, PGA3, FAM20A, LRRC52, CCL21, CCDC175, EPPK1, ADM, SFTPA2, NPHS1, PAPSS2, CALML3, TFCP2L1, RP1, KISS1R, CBLN4, ARC, FOXA3, SEMG1, ETV4, RIPPLY3, MS4A8, H1-5, AZU1, FREM3, MYBPH, PCDHA1, CFAP299, EYA1, DDC, CALCA, DRGX, PDZK1IP1, AMTN, TUSC3, GDNF, TCL1A, EMILIN3, SYT8, S100A2, KRT27, SLC5A8, RNF223, HBB, KCTD16, DMP1, LTF, GDF15, HS6ST2, PSG8, MFGE8, VAX1, SPRR1A, SULT4A1, APOE, CTHRC1, CDX2, GJB3, REN, GABRD, OCSTAMP, CAPN8, PITX3, MTMR11, PNPLA5, PROX1, RAET1G, DPP6, IGF2, C1QTNF12, TPSB2, CTAG2, HAPLN1, GRHL3, HTR1D, GATA4, SALL3, CSF2, CACNA1E, OSR1, EGFL6, TMEM190, CAMK2N2, TBC1D2, OLAH, ENTPD8, PLCD3, CALB2, KRT79, TEX101, TMEM278, C11orf86, DEFB134, FAM178B, SMR3B, DPP10, CNTN5, TMPRSS11E, MEGF11, PROM1, SEMA3D, RDH5, GABRB2, LGALS3, NR0B1, MMP3, KIAA1549L, SPINK6, HMGA2, SYT12, ABCA9, DGKI, NXPH4, AOX1, PDE4C, DCDC2C, RAMP1, GPR37, SLC26A7, KCNJ2, PDZRN4, ADTRP, MYBPHL, FGF10, ATP12A, MAPK4, KRT222, PLPP4, PRRT4, PRND, UPP1, CCL17, CATSPER1, DPT, ANXA8, KCNC2, FBLL1, HRH1, GPM6A, AMIGO2, DIRAS3, GALNT13, IBSP, GABRA2, ESPN, PTH, KRT6A, CXCL5, STRA6, STAC, PRSS33, CYSLTR2, ACSM2B, ZCCHC12, CPNE4, TFF2, HOXA11, SPAG11B, BRINP1, IL36RN, SPRR1B, FER1L6, ERVV-2, NRXN1, KLK2, LIPK, FUT9, ZP2, H2BC26, TMPRSS4, SOX11, PROS1, VTCN1, F10, ZNF560, ACAN, MDFI, CYP4F3, GALNTL6, ABCC11, LCN1, IGFBP6, DBX2, TNP1, NYAP2, PLA2G10, STAB2, GALNT7, PSG3, GRM4, C8orf88, LCN6, AADAC, SERPINB5, HP, CECR2, IER5L, AICDA, CYP2S1, NOL4, RNASE2, OIT3, TNFRSF13B, SYTL5, STXBP5L, GALE, VSTM2L, PAX7, ESM1, GREB1, TMC6, UNC5CL, SLC6A2, TPSD1, TMEM215, RAB27B, WT1, NETO1, H2AC25, DSG1, PLXNC1, TMEM92, NIBAN3, EGR2, NR4A3, RASSF9, NAPSA, GSTM5, CCNA1, SH2D6, LHX2, HNF1B, AHSG, GABRQ, CELF4, KCNIP4, FAXC, LHFPL5, IGSF10, RBFOX1, NWD1, PCOLCE2, NKAIN3, PERM1, B3GAT1, IGFL1, KRT75, MAMLD1, SPOCK1, ARSI, NEFL, DSC3, HLA-G, ADRB3, HTR1E, XKRX, PTPRE, MSMB, SLC6A3, SLIT1, SKOR2, TIAM1, KRT19, FCER2, CXCL14, SMIM24, PSG6, C6, MSLN, NGEF, KRT25, ODAM, LURAP1L, LINGO2, XKR5, YPEL4, ATP2C2, PLA2G2E, SERPINB4, BPIFB1, CD177, TP63, SLC25A48, S100A6, DSG3, SERPINA5, HES6, SLC18A3, TRIM63, NR2E1, CALML5, SOST, GLI1, PADI1, STAC2, PLA2G12B, RYR2, TSPAN19, CTXND1, FSTL4, LBX1, TMEM229A, INMT, ITGA2, GCGR, MYF5, PAX5, CSF3, CC2D2B, LRP1B, CAMK1G, RPH3A, ADGRF4, TMEM174, CRP, PRR15, RXRG, TAFA2, PHYHIP, SLC6A15, IL31RA, TAGLN3, ADAM12, SMOC2, RTBDN, LRP4, TTR, CLPSL2, GRIK3, FIBCD1, IL36G, HMHB1, GABRA6, PIANP, GOLT1A, DHDH, EEF1A2, FRMD5, KLHL4, PLCH1, VRTN, NPY, CELA3A, TEX47, TM4SF4, LYVE1, AOC1, GRB7, NECTIN4, DCHS2, LAMB3, PSG4, FAM180B, ZIC2, GPR87, ENTPD2, EREG, LIPH, CTXN1, EPHA3, GDF6, KRTAP2-3, TMEM184A, B3GNT6, PLPPR5, PHACTR3, TMEM213, TFF3, CDH6, UBE2QL1, GMNC, TRPC5, RIMS2, MPPED2, SDC4, KRT16, GSDMA, TCN1, SFTA2, ADCY8, PNLIP, TGFA, IRS4, MKX, SERPINB2, KNG1, IL22RA2, STK32A, PDLIM4, PRTN3, MFAP4, ERVV-1, TRIM36, C8A, ALPP, ARHGAP36, CHRDL1, CPA1, ALDH1A3, SLC6A14, SFTPA1, HOXC13, SYN1, COL19A1, ALDH3B1, GGT6, DPP4, KLK8, TCIM, SCG3, VGLL1, BEAN1, G0S2, MRO, ALOX15B, IGFL3, C6orf118, SAA1, KCNQ3, CDH16, ICAM1, MMP1, C4orf17, GABRG3, GSTA1, CCL13, IL17RD, MS4A1, SLPI, ZFP42, FCRL1, SFTPB, ASIC2, TMPRSS11F, BBC3, S100A7, FOXI2, FNDC4, ULBP2, TRIM54, NLRP10, UGT2B11, PHEX, GRIN1, MYOC, B3GNT8, CREG2, IGFBPL1, HOXA13, SPOCK3, MMP10, QPCT, HTR3C, VGF, TNFRSF11B, RIN1, ST6GALNAC5, KCNK2, SPOCD1, OTC, FCRLA, CHST2, BNIP5, ASXL3, MACROD2, C12orf56, CDHR3, EPS8, CLDN1, CNGA3, OSTN, DUSP6, DEPDC1B, TESC, PIWIL1, CRLF1, OBP2B, PKHD1L1, REG1A, MET, KISS1, P2RX5, C6orf15, LY6G6C, HOXC10, TMT1B, TCEAL5, TAC1, VIT, RETN, MRC2, PSG1, CRABP2, PLPPR1, COL6A5, CALHM4, TMEM171, SCGB1A1, NKX1-2, LAD1, BRINP2, RNF183, FN1, CHI3L1, SDK1, SEMG2, SRARP, NLRP4, MYH15, CLCA2, ACKR5, CXCR5, MUC5AC, IFNE, COL11A1, CLVS2, ASPHD1, DRAXIN, LCN10, CD164L2, HPSE2, ARL14EPL, SLC5A5, TNC, PAX9, CD207, SERPINB7, IGSF1, FGB, EPHB3, CEACAM6, RSPO4, ATP10B, CLDN2, PPP1R1C, WNT10A, ADGRV1, LPL, GJB4, SHROOM4, HRK, LHFPL3, PWWP3B, DUSP9, PLA2G2C, NMU, KLK12, FRMD3, VAX2, KLK11, TFF1, RNASE10, PSD2, MAB21L4, MLNR, MPZL2, ITGB4, DHRS2, SDR16C5, HEMGN, COL10A1, SYNDIG1L, ACSM2A, HS3ST6, CCDC185, KLK10, PMP2, MFAP2, PSG5, AKR1E2, C8B, CITED1, AGR2, CFAP47, APCDD1L, SERPINB3, NTM, CTSC, HORMAD2, PLEKHN1, CYP1B1, TBX22, POSTN, CRCT1, SPAG11A, LRATD1, KIAA0408, TNFRSF10C, ADH1C, SPRR3, KLHDC8A, ULBP1, CDKN2A, NXF3, POU3F4, BNC1, NLGN1, PCSK9, TENM1, PCDHGC5, PRELID3A, PLAU, KCNN4, PLEKHS1, PAX2, CLPSL1, MUSK, CDH15, SHH, DCX, MDK, STAP1, SLITRK4, UPK3A, RGS8, GRM5, PTPRQ, SLC34A2, FGG, B3GNT3, CNFN, PLAG1, FCAMR, TPPP, AKR1B10, EPHX3, FGA, XDH, WNT7A, MMP16, MATN1, CCL20, KLK13, PLEKHG7, RNASE11, MTCL3, GABBR2, CTSH, SERPINB11, FXYD3, OR7C1, CBLN1, SLC39A12, DKK1, TINCR, KRT80, TMEM179, PODN, SERPINA1, FOLH1, NFE2L3, NKAIN1, KCP, NT5C1A, IFNA1, UMOD, ALOX5, CSMD1, VSTM2A, CDKN2B, SEC14L6, SAA4, ATP6V0A4, PID1, AQP6, TYRO3, KLC3, SLCO4C1, SACK1A, OR52E8, ADRA2C, FFAR1, AQP8, TACSTD2, MYEOV, MCEMP1, HS3ST4, COMP, UCN2, CEACAM8, FBP2, SLC6A1, PYDC1, SYT9, RERGL, NEUROG2, BIRC7, DLG2, PNP, OPCML, MROH6, PRSS2, TUNAR, NPW, GCKR, PSG9, DRC1, JPH3, B3GNT7, GPRIN1, MGAT3, EVA1A, FGF4, ROS1, TNNI3, NOX4, KRT17, STMN2, SLC30A3, SPRR2D, OGN, EPHA5, SFN, OR5A1, NKAIN4, CRLF2, DUSP4, DOK7, PCSK1N, TTLL6, FOXJ1, NRP2, ZSCAN4, PIK3C2G, MS4A15, ELFN2, CD109, CELA3B, HES2, ELAVL3, LY6D, SCRT2, GDF10, CLDN16, MAP7D2, ELF3, AGR3, CGA, FAM111B, DMBT1, PTGER1, HRG, LRG1, TMEM132D, C19orf33, GGTLC3, LAMP5, SLC1A7, MMP11, FUT3, RELN, CHGA, CACNG4, MXRA8, ARL14, SHISA6, NELL2, MMRN1, CCL26, RUNX1, LRRK2, OR2V1, DGAT2L6, TGFBR3L, SLC28A3, NRK, KCNJ3, LMX1A, ADAMTS14, KRT14, SYT1, MYRF, PCSK2, THRSP, CHGB, XKR7, PDE5A, CD70, PPY, LCN2, SPOCK2, FOXD3, COL13A1, EPYC, SLC22A31, TLX1, BMP8A, NPTX2, EDIL3, SSTR3, TMEM130, GALR2, NRCAM, PRR35, LHX1, KLHL1, NOD1, NHLH2, CFI, WIF1, IVL, IGFL4, PI16, MUC21, MUC1, PRSS57, GPR142, GRIA2, CA7, INSM2, PLA2R1, HIGD1B, OR8G5, EPHA10, GLRB, SLC4A4, CA12, GABRA1, DPYSL5, RASD2, CIDEA, CD1A, ADRA1B, GGCT, TAFA5, SHISA8, ICAM5, DACH2, NTRK1, NUDT11, IGFL2, ECM1, SLC35F4, SSX1, ADAMTS9, URAD, LRRN4CL, SMIM22, PENK, HEY2, GPC3, PRR36, KCNG4, SIGLEC6, ACOT12, PASK, CST1, PRSS1, WNT3A, GBX2, MS4A6E, PRR32, SP8, TGM3, PDCL2, GLDN, CST5, HSPA6, GAP43, SLC12A5, TREM1, SIGLEC15, CIMIP1, MNX1, FETUB, RNF225, RUNX2, RYR1, RASGRF1, DUSP5, FOXQ1, DLK1, FGF19, TMEM59L, GFRA1, PRMT8, RAET1E, SAA2-SAA4, COL1A1, CRYBG2, MISP, GALNT5, CLDN10, ASPNAT, CFAP107, FOSB, NICOL1, SCEL, UGT3A2, KRT13, CDH4, MRGPRX2, TRHR, RIPPLY1, CR2, DCSTAMP, KCNA1, TECRL, LRCOL1, INAVA, ACBD7, SYT4, SPATA18, MMP13, IL37, APOC3, PTCHD4, BAIAP3, ARX, DDX25, ALDH3B2, SCN1B, TNFRSF13C, VPREB3, APLN, TMEM163, SLC6A20, IPCEF1, HHIP, MASP1, LEMD1, CD19, IL36A, TEKT1, SOHLH1, S100B, SRCIN1, PRSS23, GPX2, SNTN, AWAT2, CDH13, MPPED1, RSPO1, SCARA5, ADAMTS18, KRT6B, MMP7, OCA2, LGI1, PPP1R1B, TMPRSS6, APOD, ART4, CDH3, SEC14L3, DTX4, CD55, KIRREL3, CFD, RHOV, EIF4E1B, HOXD1, TRIM29, SEZ6L2, CDH2, TNFSF18, CXCL17, SLC7A4, KRT6C, PRLHR, NUGGC, ZNF804B, QRFPR, MAGEC3, RGS13, PPP2R2C, OR4D6, NPBWR1, ANK2, FDCSP, IL1RAP, ANKRD30B, ABCC3, PAPOLB, LMOD1, HCN4, TEDDM1, WSCD2, GLT1D1, DPRX, PTGFR, BCAN, RASSF6, CRH, FAM163A, SAA2, CCR3, PNMT, ZPLD1, ATP2B3, OPN5, FAM43A, CLRN3, CWH43, CHAT, CDH22, CST2, SPINK1, UPK2, CAMK2N1, BLK, GIP, OR7A5, CALN1, LGALS13, AQP5, KLK5, KLK6, ACTBL2, TUBB3, F2RL2, PCDH11X, ABTB2, GRIA1, CST6, GLRA1, SLITRK5, APOH, CHST6, ALK, C1QTNF7, CXCL6, TIMP1, LPAR5, PDX1, KHDRBS2, ENTPD1, KRT5, MATN2, NOTUM, MLN, NPC2, ERN2, C1QL1, SOX14, NOX5, ADORA1, C2CD4A, CYP26A1, SPIB
Column: medi-99-e22705-s001.xlsx-mRNAs-mRNAs
Caption: Supplemental Digital Content

Paper: PMC7647549
